Source: Rummagene, which extracts columns of genes from supplementary tables. Genes are given as human symbols even where the study used another organism, and not in the table's order.

Genes (9): ALDH2, ANKRD46, APOA1, BIRC6, IRS1, LNX2, NPY, PSEN1, TGFB1
Column: biomedicines-11-00993.nxml--Gene
Caption: Franch, Folium Mori, and other traditional Chinese medicines were obtained. Details are given in **Table 5**  Potential traditional Chinese medicinesLNX2BIRC6ANKRD46IRS1TGFB1APOA1PSEN1NPYALDH2

Paper: PMC10135937
